Paper: PMC8936114
Source: Rummagene, which extracts columns of genes from supplementary tables. Genes are given as human symbols even where the study used another organism, and not in the table's order.

Column: 297d1fc86ebf4f9abeb4aee0.docx-6-siRNA_target_gene
Caption: >22-fold for NSP12, >4.9-fold for NSP8, and only >0.6-fold for N (Supplementary Fig. 1d; **Supplementary Table 1**)
Genes (9): ACE2, COXFA4, HSPA5, LAMP1, LAPTM4A, LDHB, PSMD13, RPN1, UGGT1

Column: 297d1fc86ebf4f9abeb4aee0.docx-7-siRNA_Target
Caption: >22-fold for NSP12, >4.9-fold for NSP8, and only >0.6-fold for N (Supplementary Fig. 1d; **Supplementary Table 1**)
Genes (7): COXFA4, HSPA5, LAMP1, LDHB, PSMD13, RPN1, UGGT1
